Paper: PMC11865699
Source: Rummagene, which extracts columns of genes from supplementary tables. Genes are given as human symbols even where the study used another organism, and not in the table's order.

Column: ART-77-298-s001.docx-5-GBM_spikes
Genes (11): ACP5, AIF1, CCL5, CCN6, CD83, CXCL10, HMGN1, PARK7, PF4, S100A4, VSIR

Column: ART-77-298-s001.docx-5-GBM_craters
Genes (8): AIF1, CCL5, CXCL10, CXCL11, HMGN1, PARK7, PPBP, SOD1

Column: ART-77-298-s001.docx-6-Mesangial_matrix_expansion
Genes (13): ACP5, C7, CCL5, GPNMB, JAM3, LTBP4, OLR1, PF4, PLA2G2A, PTH, RELT, S100A7, VSIR

Column: ART-77-298-s001.docx-7-Podocyte_hypertrophy
Genes (8): CSF1, ENPP7, ERP29, FAM3D, LYPD3, LYVE1, MICA, RETN

Column: ART-77-298-s001.docx-7-Interstitial_fibrosis
Genes (11): CCL2, CSRP3, ENO2, EPHB2, FSTL3, IGFBP5, LY9, OMD, PDCD1LG2, PDK1, STAT6

Column: ART-77-298-s001.docx-7-Tubular_atrophy
Genes (7): CCL2, EPHB2, FCER2, FSTL3, LY9, PDCD1LG2, TNFRSF8
